Source: Rummagene, which extracts columns of genes from supplementary tables. Genes are given as human symbols even where the study used another organism, and not in the table's order.

Genes (7): BRCA1, BRCA2, CDKN2A, MLH1, MSH2, MSH6, PMS2
Column: 41436_2021_1187_MOESM2_ESM.xlsx-Table_S1-Unnamed_3
Caption: challenges including artifacts, misalignments, clipped reads, stutter, and deviations from 50:50 allele fractions (Figure **S1**)  Supplementary Figures

Genes (10): APC, BRCA1, BRCA2, MEN1, MLH1, MSH2, NF1, SMAD4, TSC1, TSC2
Column: 41436_2021_1187_MOESM2_ESM.xlsx-Table_S5-Unnamed_2
Caption: challenges including artifacts, misalignments, clipped reads, stutter, and deviations from 50:50 allele fractions (Figure **S1**)  Supplementary Figures

Genes (10): BRCA1, BRCA2, CDKN2A, KIT, MSH2, PDGFRA, PTEN, SMAD4, TP53, VHL
Column: 41436_2021_1187_MOESM2_ESM.xlsx-Table_S6-Unnamed_2
Caption: challenges including artifacts, misalignments, clipped reads, stutter, and deviations from 50:50 allele fractions (Figure **S1**)  Supplementary Figures

Genes (1209): AARS1, ABCB11, ABCC8, ABCC9, ABCD1, ABCG5, ABCG8, ACAD8, ACAD9, ACADM, ACADS, ACADSB, ACADVL, ACAT1, ACOX1, ACP5, ACSF3, ACTA1, ACTA2, ACTB, ACTC1, ACTN2, ACVR2B, ACVRL1, ADA, ADA2, ADAM17, ADAMTS2, ADAR, ADGRG1, ADSL, AFG2A, AGA, AGK, AGL, AGPS, AGRN, AGXT, AHI1, AICDA, AIP, AIPL1, AIRE, AK2, AKT1, AKT3, ALDH18A1, ALDH3A2, ALDH5A1, ALDH7A1, ALDOB, ALG1, ALG12, ALG13, ALG14, ALG2, ALG6, ALG8, ALMS1, ALPL, ALS2, AMN, AMT, ANKRD11, ANO3, ANO5, ANOS1, AP2S1, AP3B1, AP4B1, AP4M1, AP5Z1, APC, APOB, APP, AQP2, AR, ARG1, ARHGEF9, ARSA, ARSB, ARSL, ARX, ASAH1, ASL, ASNS, ASPA, ASS1, ATL1, ATM, ATP13A2, ATP1A2, ATP1A3, ATP2A1, ATP6AP2, ATP6V0A2, ATP6V1B1, ATP7A, ATP7B, ATR, ATRX, AUH, AXIN2, B3GALNT2, B3GLCT, B4GALNT1, BAG3, BAP1, BARD1, BBS1, BBS10, BBS12, BBS2, BBS4, BBS5, BBS7, BBS9, BCKDHA, BCKDHB, BCOR, BCS1L, BFSP1, BICD2, BLM, BLNK, BMPR1A, BMPR2, BRAF, BRAT1, BRCA1, BRCA2, BRIP1, BSCL2, BSND, BTD, BTK, BUB1B, C12orf57, C19orf12, CA5A, CACNA1A, CACNA1C, CACNA1S, CACNA2D2, CALM1, CALM2, CALM3, CAPN3, CARD11, CARD9, CASK, CASP8, CASQ2, CASR, CAV3, CBL, CBS, CC2D2A, CCDC39, CCDC40, CCM2, CCN6, CCNO, CD247, CD27, CD3D, CD3E, CD3G, CD40LG, CDC45, CDC73, CDH1, CDH23, CDK4, CDKL5, CDKN1B, CDKN1C, CDKN2A, CEBPA, CEP120, CEP164, CEP290, CEP57, CEP83, CERKL, CFAP298, CFAP410, CFL2, CFTR, CHAT, CHCHD10, CHD2, CHD7, CHEK2, CHKB, CHM, CHRNA1, CHRNA4, CHRNB1, CHRNB2, CHRND, CHRNE, CHST14, CHST3, CIITA, CLCN1, CLCN4, CLN3, CLN5, CLN6, CLN8, CLPB, CLRN1, CNGB3, CNTNAP2, COASY, COG4, COG5, COG7, COG8, COL12A1, COL1A1, COL1A2, COL27A1, COL2A1, COL3A1, COL4A3, COL4A4, COL4A5, COL5A1, COL5A2, COL6A1, COL6A2, COL6A3, COL7A1, COL9A1, COL9A2, COLQ, COMP, COPA, CORO1A, CP, CPLANE1, CPOX, CPS1, CPT1A, CPT2, CRB1, CREBBP, CRPPA, CRTAP, CRX, CRYAA, CRYAB, CRYBA1, CRYBB2, CRYGC, CRYGD, CSF2RA, CSF3R, CSPP1, CSRP3, CSTB, CTC1, CTLA4, CTNS, CTPS1, CTRC, CTSA, CTSC, CTSD, CTSF, CTSK, CUBN, CXCR4, CYBA, CYBB, CYP11B1, CYP11B2, CYP17A1, CYP19A1, CYP1B1, CYP27A1, CYP7B1, D2HGDH, DAG1, DBH, DBT, DCAF17, DCLRE1C, DDC, DDHD1, DDHD2, DDR2, DEPDC5, DES, DHCR7, DHDDS, DIAPH1, DICER1, DIS3L2, DKC1, DLAT, DLD, DLL3, DMD, DNAAF1, DNAAF11, DNAAF19, DNAAF2, DNAAF3, DNAAF4, DNAAF5, DNAH1, DNAH11, DNAH5, DNAH8, DNAI1, DNAI2, DNAJB2, DNAJB6, DNAJC19, DNAL1, DNM1, DNM2, DNMT1, DNMT3A, DNMT3B, DOCK2, DOCK7, DOCK8, DOK7, DOLK, DPAGT1, DPM1, DPM3, DRC1, DRC2, DRC4, DSC2, DSG2, DSP, DST, DYNC1H1, DYNC2H1, DYNC2I1, DYNC2I2, DYRK1A, DYSF, EBP, EDA, EDAR, EEF1A2, EFEMP2, EFHC1, EGFR, EGR2, EHMT1, EIF2B5, ELANE, ELN, ELP1, EMD, ENG, EP300, EPCAM, EPG5, EPHA2, EPM2A, ERCC4, ERCC6, ERCC8, ERF, ERLIN2, ESCO2, ETFA, ETFB, ETFDH, ETHE1, EVC, EVC2, EXOSC3, EXT1, EXT2, EYA1, EYA4, EYS, EZH2, F11, F2, F5, F9, FA2H, FAH, FAM161A, FANCA, FANCC, FANCD2, FANCE, FANCF, FANCG, FANCI, FANCL, FANCM, FARS2, FAS, FBN1, FBN2, FBP1, FERMT3, FGD4, FGFR1, FGFR2, FGFR3, FH, FHL1, FIG4, FKBP14, FKRP, FKTN, FLCN, FLNA, FLNB, FLNC, FMR1, FOLR1, FOXC1, FOXE3, FOXG1, FOXN1, FOXP3, FRRS1L, FTCD, FTL, FUCA1, FUS, G6PC1, G6PC3, G6PD, GAA, GABBR2, GABRA1, GABRB2, GABRB3, GABRG2, GALC, GALK1, GALNS, GALNT3, GALT, GAMT, GAN, GATA1, GATA2, GATA4, GATA6, GATM, GBA1, GBA2, GBE1, GCDH, GCH1, GCNT2, GDAP1, GDF1, GFM1, GFPT1, GJA1, GJA8, GJB1, GJB2, GJB6, GLA, GLB1, GLDC, GLE1, GLI2, GLI3, GLRA1, GLUD1, GMPPB, GNAO1, GNB4, GNE, GNPTAB, GNPTG, GNS, GOSR2, GP9, GPC3, GPHN, GREM1, GRHPR, GRIN1, GRIN2A, GRIN2B, GRN, GSS, GUCY2D, GUSB, GYG1, GYS1, GYS2, HADHA, HADHB, HARS1, HAX1, HBA1, HBA2, HBB, HCN1, HCN4, HDAC8, HEXA, HEXB, HFE, HGD, HGSNAT, HIBCH, HINT1, HJV, HLCS, HMBS, HMGCL, HMGCS2, HNRNPU, HOGA1, HOXB13, HPD, HPRT1, HPS1, HPS3, HRAS, HSD17B10, HSD17B4, HSD3B2, HSPB1, HSPB8, HYAL1, HYLS1, IBA57, ICOS, IDH2, IDS, IDUA, IFNGR1, IFNGR2, IFT140, IFT172, IGHMBP2, IKBKB, IL10RA, IL10RB, IL12B, IL12RB1, IL17RA, IL1RN, IL2RG, IL36RN, IL7R, INF2, INPP5E, INVS, IQCB1, IQSEC2, IRAK4, IRF6, ITCH, ITGA2B, ITGA7, ITGB2, ITGB3, ITPA, IVD, JAG1, JAK3, JUP, KANSL1, KAT6B, KCNA1, KCNA2, KCNB1, KCNC1, KCND2, KCNE1, KCNH2, KCNH5, KCNJ10, KCNJ11, KCNJ2, KCNMA1, KCNQ1, KCNQ2, KCNQ3, KCNT1, KCTD7, KDM5C, KDM6A, KIAA0586, KIF1A, KIF1C, KIF5A, KIF7, KIT, KLHL40, KMT2D, KPTN, KRAS, KRIT1, L1CAM, L2HGDH, LAMA2, LAMA3, LAMB2, LAMB3, LAMC2, LAMP2, LARGE1, LCA5, LDB3, LDLR, LDLRAP1, LGI1, LHX3, LIAS, LIFR, LIG4, LIPA, LITAF, LMBRD1, LMNA, LMOD3, LMX1B, LOXHD1, LPIN2, LPL, LRAT, LRBA, LRPPRC, LRRK2, LRSAM1, LYST, LZTR1, MAF, MAGT1, MALT1, MAN2B1, MAP2K1, MAP2K2, MAPT, MASP1, MAT1A, MATN3, MAX, MBD5, MCCC1, MCCC2, MCEE, MCIDAS, MCOLN1, MECP2, MED13L, MED17, MEF2C, MEFV, MEGF10, MEN1, MESP2, MET, MFN2, MFRP, MFSD8, MIP, MITF, MKKS, MKS1, MLC1, MLH1, MLYCD, MMAA, MMAB, MMACHC, MMADHC, MMP13, MMP2, MMUT, MOCS1, MOGS, MORC2, MPI, MPL, MPV17, MPZ, MRE11, MSH2, MSH3, MSH6, MSX1, MSX2, MTHFR, MTM1, MTMR2, MTO1, MTOR, MTR, MTRFR, MTRR, MTTP, MUSK, MUTYH, MVK, MYBPC3, MYD88, MYH11, MYH2, MYH7, MYL2, MYL3, MYLK, MYO7A, MYOT, MYPN, NAGA, NAGLU, NAGS, NBN, NCF2, NCF4, NDRG1, NDUFAF5, NEB, NEFL, NEK1, NEK8, NEU1, NEXMIF, NF1, NF2, NFIX, NFKB2, NGLY1, NHEJ1, NHLRC1, NHS, NIPA1, NIPBL, NKX2-5, NLRC4, NLRP3, NMNAT1, NOD2, NODAL, NOTCH1, NOTCH2, NPC1, NPC2, NPHP1, NPHP3, NPHP4, NPHS1, NPHS2, NPR2, NPRL3, NR0B1, NR2E3, NR5A1, NRAS, NRXN1, NSD1, NSDHL, NT5C2, NTHL1, NTRK1, OAT, OCRL, ODAD1, ODAD2, ODAD3, OFD1, OPA3, OPLAH, OPTN, ORAI1, OTC, P3H1, PACS1, PAH, PALB2, PANK2, PARN, PAX2, PAX6, PAX9, PC, PCCA, PCCB, PCDH15, PCDH19, PCSK9, PDCD10, PDGFRB, PDHA1, PDHB, PDHX, PDK3, PEX1, PEX10, PEX12, PEX2, PEX26, PEX6, PEX7, PFKM, PGAM2, PGAP1, PGM1, PGM3, PHF6, PHGDH, PHKA1, PHKA2, PHKB, PHKG2, PHOX2B, PIGA, PIGG, PIGL, PIGN, PIGO, PIGQ, PIGT, PIK3CA, PIK3CD, PIK3R1, PINK1, PITX2, PITX3, PKD2, PKHD1, PKP2, PLA2G6, PLCB1, PLEC, PLEKHG5, PLN, PLOD1, PLP1, PMM2, PMP22, PMS2, PNKD, PNKP, PNP, PNPLA2, PNPLA6, PNPO, POGLUT1, POLD1, POLE, POLG, POMGNT1, POMGNT2, POMK, POMT1, POMT2, POT1, PPOX, PPT1, PRDM12, PREPL, PRF1, PRKAG2, PRKAR1A, PRKCD, PRKG1, PRKN, PRNP, PROC, PRODH, PROP1, PROS1, PRPH2, PRPS1, PRRT2, PRSS1, PRX, PSAP, PSEN1, PSMB8, PSTPIP1, PTCH1, PTEN, PTPN11, PTPRC, PTS, PURA, PUS1, PYGL, PYGM, RAB23, RAB27A, RAB7A, RAD21, RAD50, RAD51C, RAD51D, RAF1, RAG1, RAG2, RANBP2, RAPSN, RARS2, RASA1, RB1, RBCK1, RBM20, RBM8A, RDH12, RECQL4, REEP1, REEP2, RELN, REST, RET, RETREG1, RFX5, RFXANK, RIT1, RNASEH2A, RNASEH2B, ROGDI, RPE65, RPGR, RPGRIP1, RPGRIP1L, RPL11, RPL35A, RPL5, RPS10, RPS19, RPS24, RPS26, RPS6KA3, RS1, RSPH1, RSPH3, RSPH4A, RSPH9, RTEL1, RTN2, RUNX1, RUNX2, RXYLT1, RYR1, RYR2, SACS, SALL1, SALL4, SAMHD1, SATB2, SBF2, SCARB2, SCN11A, SCN1A, SCN1B, SCN2A, SCN3A, SCN4A, SCN5A, SCN8A, SCN9A, SDCCAG8, SDHA, SDHAF2, SDHB, SDHC, SDHD, SEC23B, SELENON, SEPSECS, SERAC1, SERPINA1, SERPINC1, SETD2, SETX, SGCA, SGCB, SGCD, SGCE, SGCG, SGSH, SH2D1A, SH3BP2, SH3TC2, SHH, SHOC2, SIGMAR1, SIK1, SIL1, SIX3, SKI, SLC12A3, SLC12A5, SLC12A6, SLC13A5, SLC16A2, SLC17A5, SLC19A3, SLC22A5, SLC25A13, SLC25A15, SLC25A20, SLC25A22, SLC25A46, SLC26A2, SLC26A4, SLC29A3, SLC2A1, SLC2A10, SLC2A2, SLC35A2, SLC35A3, SLC35C1, SLC37A4, SLC39A4, SLC3A1, SLC40A1, SLC4A11, SLC52A2, SLC52A3, SLC6A1, SLC6A3, SLC6A5, SLC6A8, SLC7A7, SLC7A9, SLC9A6, SLX4, SMAD3, SMAD4, SMARCA4, SMARCAL1, SMARCB1, SMARCE1, SMC1A, SMC3, SMCHD1, SMN1, SMPD1, SNCA, SNX27, SOD1, SOS1, SOS2, SOX2, SOX9, SP110, SPAG1, SPART, SPAST, SPG11, SPG21, SPG7, SPINK1, SPINK5, SPR, SPRED1, SPTAN1, SPTLC1, SPTLC2, SQSTM1, SRD5A2, SRY, ST3GAL5, STAC3, STAR, STAT1, STAT2, STAT3, STAT5B, STIM1, STING1, STK11, STK4, STRA6, STRADA, STX1B, STXBP1, STXBP2, SUCLG1, SUFU, SUMF1, SUOX, SURF1, SYN1, SYNE1, SYNGAP1, SYNJ1, SZT2, TAP1, TAP2, TARDBP, TAT, TBC1D24, TBL1XR1, TBX1, TBX3, TBX5, TCAP, TCF4, TCIRG1, TCN1, TCN2, TCOF1, TCTN1, TCTN2, TECPR2, TERT, TFG, TFR2, TGFB2, TGFB3, TGFBR1, TGFBR2, TGM1, TH, THAP1, TIA1, TINF2, TMC6, TMC8, TMEM127, TMEM216, TMEM231, TMEM43, TMEM67, TMEM70, TNFRSF13B, TNFRSF1A, TNNC1, TNNI3, TNNT1, TNNT2, TOR1A, TOR1AIP1, TP53, TP63, TPK1, TPM1, TPM2, TPM3, TPP1, TRAPPC11, TRDN, TREX1, TRIM32, TRIP11, TRMU, TRNT1, TRPS1, TRPV4, TSC1, TSC2, TSFM, TTC21B, TTC7A, TTC8, TTN, TTPA, TTR, TUBB4A, TUSC3, TWIST1, TYK2, TYMP, UBE3A, UNC13D, USH1C, USH2A, VCP, VHL, VMA21, VPS13A, VPS13B, VRK1, VSX2, WAS, WASHC5, WDPCP, WDR19, WDR35, WDR45, WNK1, WNT10A, WRN, WT1, WWOX, XDH, XIAP, XPA, XPC, XYLT1, ZAP70, ZBTB24, ZEB2, ZFYVE26, ZIC2, ZIC3, ZMYND10
Column: 41436_2021_1187_MOESM2_ESM.xlsx-Table_S7-Table_S8_Findings_by_gene_variant_type_and_order_type; 41436_2021_1187_MOESM2_ESM.xlsx-Table_S8-Table_S8_Findings_by_gene_variant_type_and_order_type
Caption: challenges including artifacts, misalignments, clipped reads, stutter, and deviations from 50:50 allele fractions (Figure **S1**)  Supplementary Figures

Genes (38): ACADM, ACSF3, ALDOB, APC, BRCA1, BRCA2, BRIP1, BTD, CFTR, CHEK2, CPT2, DHCR7, F2, F5, FH, FKRP, FMR1, GAA, GALT, GBA1, GJB2, HBA1, HBB, HFE, HOXB13, MEFV, MITF, MUTYH, NBN, NOD2, NTHL1, PMM2, PMP22, PMS2, SERPINA1, SMN1, SPINK1, TTR
Column: 41436_2021_1187_MOESM2_ESM.xlsx-Table_S9-Unnamed_4
Caption: challenges including artifacts, misalignments, clipped reads, stutter, and deviations from 50:50 allele fractions (Figure **S1**)  Supplementary Figures

Paper: PMC8460443
